Paper: PMC12443582
Gene lists read by software from the paper's tables and supplementary files (Rummagene). Names were converted to human gene symbols, whatever the organism studied; row order is not kept.

Column: fpsyg-16-1581513.nxml-TABLE_7-Dimensions
Genes (6): ADCY2, ADCY3, ADCY4, ADCY5, ADCY6, ASAH1
